Gene lists read by software from the paper's tables and supplementary files (Rummagene). Names were converted to human gene symbols, whatever the organism studied; row order is not kept.

Genes (11): HDAC1, HDAC10, HDAC11, HDAC2, HDAC3, HDAC4, HDAC5, HDAC6, HDAC7, HDAC8, HDAC9
Column: ijms-20-02599.nxml--HDAC
Caption: clinical samples to identify correlations between BC driver genes and HDACs (Table A1 and **Table A2**)  q-values for HDAC genes and commonly mutated driver genes in BCHDAC1HDAC2HDAC3HDAC4HDAC5HDAC6HDAC7HDAC8HDAC9HDAC10HDAC11

Paper: PMC6567299
